Paper: PMC6164947
Source: Rummagene, which extracts columns of genes from supplementary tables. Genes are given as human symbols even where the study used another organism, and not in the table's order.

Column: ijms-19-02814.nxml--Unnamed_0
Caption: counter-regulated afterwards, suggesting a rapid regulatory homeostatic response of the NADPH oxidase transcriptional process (**Table 11**)  Transcripts belonging to genes coding for nicotinamide adenine dinucleotide phosphate (NADPH) oxidase subunits. Plus values with asterix (*): significantly up-regulated transcripts (p-value < 0.05, fold change (FC) ≥ 1.3), minus values with asterix (*): significantly down-regulated transcripts (p-value < 0.05, FC ≤ −1.3). For the abbreviations of the experiment group names see Table 1Gene NameCYBACYBBNCF1NCF2NCF4RAC1RAC2
Genes (11): ALOX12 GSR PRNP PRDX4 SOD1 OXSR1 MT3 PTGS2 GCLM SELENOS MSRA

Column: ijms-19-02814.nxml--Gene_Name
Genes (6): GPX5 GSR KRT1 GCLM CYBB PTGS2

Column: ijms-19-02814.nxml--19th_DLR_PFC
Genes (7): RAC1 NCF4 NCF2 NCF1 CYBA CYBB RAC2
